Paper: PMC7438820
Gene lists read by software from the paper's tables and supplementary files (Rummagene). Names were converted to human gene symbols, whatever the organism studied; row order is not kept.

Column: Data_Sheet_1.xlsx-Table_1-Unnamed_1; Data_Sheet_1.xlsx-Table_3-Unnamed_3
Caption: downregulated genes, whereas positive correlations (score >0) of genes were used as upregulated genes (**Supplementary Table 1**)  Click here for additional data file
Genes (50): AMACR AREG ARFGEF1 ATP6V1C1 AVL9 AVPI1 CEL CERK CHD7 CPM CTTNBP2 DEPDC7 DUSP16 EPDR1 GATAD1 IFNLR1 KRIT1 LACTB2 LAPTM4B LEF1 MYOM3 OSGIN2 PDP1 PEX1 PGAP4 POM121 PRKDC PTK2 PTP4A3 RNF170 S100P SEMA3C STX3 TOP1MT TRIM4 TRIM56 TSNARE1 TYW1 UBR5 VIRMA WLS WWP1 ZNF251 ZNF3 ZNF608 ZNF623 ZNF696 ZNF7 ZNF707 ZSCAN25

Column: Data_Sheet_1.xlsx-Table_1-Unnamed_7; Data_Sheet_1.xlsx-Table_3-Unnamed_10
Caption: downregulated genes, whereas positive correlations (score >0) of genes were used as upregulated genes (**Supplementary Table 1**)  Click here for additional data file
Genes (100): ABAT ADAMTSL2 AMACR ANKRD46 AREG ARFGEF1 ATP6V1C1 AUTS2 AVL9 AVPI1 BAZ1B C8orf33 CEL CERK CHD7 CHRAC1 CPM CRCP CTTNBP2 CYTH3 DEPDC7 DPY19L4 DUSP16 EEF1D EIF3H EPDR1 ERV3-1 FOXO3 GATAD1 GDF11 GPSM2 IFNLR1 KHDRBS3 KRIT1 LACTB2 LAPTM4B LDLRAD3 LEF1 LMTK2 MACC1 MCUB MEX3A MGAT5 MYOM3 NEDD4 NKD1 NSMAF OSGIN2 PABPC1 PALD1 PDE7A PDP1 PEX1 PGAP4 POM121 POU5F1B PRKDC PTCH1 PTK2 PTP4A3 RBM48 RHOBTB1 RNF170 RNF43 RPL7 S100A16 S100P SEMA3A SEMA3C SLC25A13 SLC3A1 SLC5A6 STX3 SYT7 TNFSF11 TNS3 TOP1MT TRIM4 TRIM56 TSNARE1 TYW1 UBR5 UTP23 VAV3 VIRMA WASHC5 WLS WWP1 YWHAG ZFP41 ZNF250 ZNF251 ZNF3 ZNF608 ZNF623 ZNF696 ZNF7 ZNF707 ZSCAN21 ZSCAN25

Column: Data_Sheet_1.xlsx-Table_1-Unnamed_13; Data_Sheet_1.xlsx-Table_3-Unnamed_17
Caption: downregulated genes, whereas positive correlations (score >0) of genes were used as upregulated genes (**Supplementary Table 1**)  Click here for additional data file
Genes (149): ABAT ADAMTSL2 AGTRAP AMACR ANKRD46 ANO1 AREG ARFGEF1 ASPHD2 ATP6V1C1 AUTS2 AVL9 AVPI1 B9D1 BAZ1B C8orf33 CBR3 CDC42EP4 CEL CERK CHD7 CHRAC1 CPM CRCP CREB3L1 CTTNBP2 CYTH3 DCPS DEPDC7 DPY19L4 DUSP16 EEF1D EFCAB14 EIF3H EMP2 EPDR1 EREG ERV3-1 FBXO6 FOXO3 FSCN1 GATAD1 GDF11 GMDS GPSM2 HFE HPSE IFNLR1 IL17RC KCNK1 KHDRBS3 KRIT1 LACTB2 LAPTM4B LDLRAD3 LEF1 LGALS9 LMTK2 MACC1 MCOLN2 MCU MCUB MEX3A MGAT5 MRAP2 MRPL43 MYD88 MYDGF MYOM3 NAA38 NEDD4 NKD1 NLRC5 NPRL2 NSMAF OSGIN2 PABPC1 PALD1 PDE7A PDP1 PEX1 PFKP PGAP4 POC1A POM121 POU5F1B PRKDC PSMB8 PSMB9 PTCH1 PTK2 PTP4A3 RASAL1 RBM48 REEP4 RHOBTB1 RNF170 RNF43 RPL7 RPN1 S100A16 S100A6 S100P SEMA3A SEMA3C SERF2 SHF SLC20A2 SLC25A13 SLC3A1 SLC45A3 SLC4A11 SLC5A6 SLPI SMCO4 SNRNP25 STX3 SYNGR2 SYT7 TAF2 TNFSF11 TNS3 TOP1MT TRIM4 TRIM56 TSNARE1 TSPAN15 TSPO TYW1 UBE2L6 UBR5 UTP23 VAV3 VIRMA WASHC5 WLS WWP1 YWHAG ZFP41 ZNF250 ZNF251 ZNF3 ZNF608 ZNF623 ZNF696 ZNF7 ZNF707 ZSCAN21 ZSCAN25

Column: Data_Sheet_1.xlsx-Table_1-Unnamed_19; Data_Sheet_1.xlsx-Table_3-Unnamed_24
Caption: downregulated genes, whereas positive correlations (score >0) of genes were used as upregulated genes (**Supplementary Table 1**)  Click here for additional data file
Genes (199): ABAT ABHD5 ABTB1 ADAMTSL2 AGTRAP AMACR ANKRD46 ANO1 AREG ARFGEF1 ASPHD2 ATP6V1C1 AUTS2 AVL9 AVPI1 B9D1 BAK1 BAZ1B BLVRB C12orf57 C8orf33 CARD19 CBR3 CD55 CDC42EP4 CEL CERK CHCHD1 CHD7 CHRAC1 CPM CRCP CREB3L1 CTTNBP2 CYB561D2 CYTH3 DAG1 DCPS DEPDC7 DHX58 DPY19L4 DUSP16 DUSP4 EEF1D EFCAB14 EIF3H ELP6 EMP2 EPDR1 EREG ERV3-1 FAM241B FBXO6 FOXO3 FSCN1 GATAD1 GDF11 GMDS GMPPB GPSM2 GUK1 H1-10 HFE HPSE HR HSH2D IFI27L1 IFITM2 IFNLR1 IL15RA IL17RC INPP1 KCNK1 KHDRBS3 KRIT1 LACTB2 LAPTM4B LDLRAD3 LEF1 LGALS9 LMNA LMTK2 MACC1 MCOLN2 MCU MCUB MDFI METRNL MEX3A MGAT5 MLPH MOCOS MRAP2 MRPL43 MUC1 MYD88 MYDGF MYOM3 NAA38 NANS NEDD4 NKD1 NLRC5 NPRL2 NSMAF OSGIN2 PABPC1 PALD1 PARD6A PDE7A PDP1 PEX1 PFKP PGAP4 PIMREG POC1A POM121 POU5F1B PRKDC PSMB10 PSMB8 PSMB9 PTCH1 PTK2 PTP4A3 PYCARD RAD51 RASAL1 RBM48 REEP4 RHOBTB1 RNF170 RNF43 RPL7 RPN1 RTP4 S100A11 S100A16 S100A6 S100P SEC13 SEMA3A SEMA3C SERF2 SERPINB6 SF3B5 SHF SLC20A2 SLC25A13 SLC3A1 SLC45A3 SLC4A11 SLC5A6 SLPI SMCO4 SNRNP25 SPDEF SQOR STX3 SYNGR2 SYT7 TAF2 TK1 TLCD3A TMPRSS3 TNFSF11 TNS3 TOP1MT TRIM4 TRIM56 TSNARE1 TSPAN15 TSPO TYW1 UBA7 UBE2L6 UBR5 UQCRC1 UTP23 VAV3 VIRMA WASHC5 WLS WRAP53 WWP1 YIF1B YWHAG ZFP41 ZNF250 ZNF251 ZNF3 ZNF438 ZNF608 ZNF623 ZNF696 ZNF7 ZNF707 ZSCAN21 ZSCAN25

Column: Data_Sheet_1.xlsx-Table_3-TF_List
Caption: downregulated genes, whereas positive correlations (score >0) of genes were used as upregulated genes (**Supplementary Table 1**)  Click here for additional data file
Genes (1628): ADNP ADNP2 AEBP1 AEBP2 AHCTF1 AHDC1 AHR AHRR AIRE AKAP8 AKAP8L AKNA ALX1 ALX3 ALX4 ANHX ANKZF1 AR ARGFX ARHGAP35 ARID2 ARID3A ARID3B ARID3C ARID5A ARID5B ARNT ARNT2 ARX ASCL1 ASCL2 ASCL3 ASCL4 ASCL5 ASH1L ATF1 ATF2 ATF3 ATF4 ATF5 ATF6 ATF6B ATF7 ATMIN ATOH1 ATOH7 ATOH8 BACH1 BACH2 BARHL1 BARHL2 BARX1 BARX2 BATF BATF2 BATF3 BAZ2A BAZ2B BBX BCL11A BCL11B BCL6 BCL6B BHLHA15 BHLHA9 BHLHE22 BHLHE23 BHLHE40 BHLHE41 BMAL1 BMAL2 BNC1 BNC2 BORCS8-MEF2B BPTF BRF2 BSX CAMTA1 CAMTA2 CARF CASZ1 CBLL2 CBX2 CC2D1A CCDC169-SOHLH2 CCDC17 CDC5L CDX1 CDX2 CDX4 CEBPA CEBPB CEBPD CEBPE CEBPG CEBPZ CENPA CENPB CENPS CENPT CENPX CGGBP1 CHAMP1 CHCHD3 CIC CLOCK CPEB1 CPXCR1 CREB1 CREB3 CREB3L1 CREB3L2 CREB3L3 CREB3L4 CREB5 CREBL2 CREBZF CREM CRX CSRNP1 CSRNP2 CSRNP3 CTCF CTCFL CUX1 CUX2 CXXC1 CXXC4 CXXC5 DACH1 DACH2 DBP DBX1 DBX2 DDIT3 DEAF1 DLX1 DLX2 DLX3 DLX4 DLX5 DLX6 DMBX1 DMRT1 DMRT2 DMRT3 DMRTA1 DMRTA2 DMRTB1 DMRTC2 DMTF1 DNMT1 DNTTIP1 DOT1L DPF1 DPF3 DPRX DR1 DRAP1 DRGX DUX1 DUX3 DUX4 DUXA DZIP1 E2F1 E2F2 E2F3 E2F4 E2F5 E2F6 E2F7 E2F8 E4F1 EBF1 EBF2 EBF3 EBF4 EEA1 EGR1 EGR2 EGR3 EGR4 EHF ELF1 ELF2 ELF3 ELF4 ELF5 ELK1 ELK3 ELK4 EMX1 EMX2 EN1 EN2 EOMES EPAS1 ERF ERG ESR1 ESR2 ESRRA ESRRB ESRRG ESX1 ETS1 ETS2 ETV1 ETV2 ETV3 ETV3L ETV4 ETV5 ETV6 ETV7 EVX1 EVX2 FAM170A FBXL19 FERD3L FEV FEZF1 FEZF2 FIGLA FIZ1 FLI1 FLYWCH1 FOS FOSB FOSL1 FOSL2 FOXA1 FOXA2 FOXA3 FOXB1 FOXB2 FOXC1 FOXC2 FOXD1 FOXD2 FOXD3 FOXD4 FOXD4L1 FOXD4L3 FOXD4L4 FOXD4L5 FOXD4L6 FOXE1 FOXE3 FOXF1 FOXF2 FOXG1 FOXH1 FOXI1 FOXI2 FOXI3 FOXJ1 FOXJ2 FOXJ3 FOXK1 FOXK2 FOXL1 FOXL2 FOXM1 FOXN1 FOXN2 FOXN3 FOXN4 FOXO1 FOXO3 FOXO4 FOXO6 FOXP1 FOXP2 FOXP3 FOXP4 FOXQ1 FOXR1 FOXR2 FOXS1 GABPA GATA1 GATA2 GATA3 GATA4 GATA5 GATA6 GATAD2A GATAD2B GBX1 GBX2 GCM1 GCM2 GFI1 GFI1B GLI1 GLI2 GLI3 GLI4 GLIS1 GLIS2 GLIS3 GLMP GLYR1 GMEB1 GMEB2 GPBP1 GPBP1L1 GRHL1 GRHL2 GRHL3 GSC GSC2 GSX1 GSX2 GTF2B GTF2I GTF2IRD1 GTF2IRD2 GTF2IRD2B GTF3A GZF1 HAND1 HAND2 HBP1 HDX HELT HES1 HES2 HES3 HES4 HES5 HES6 HES7 HESX1 HEY1 HEY2 HEYL HHEX HIC1 HIC2 HIF1A HIF3A HINFP HIVEP1 HIVEP2 HIVEP3 HLF HLX HMBOX1 HMG20A HMG20B HMGA1 HMGA2 HMGN3 HMX1 HMX2 HMX3 HNF1A HNF1B HNF4A HNF4G HOMEZ HOXA1 HOXA10 HOXA11 HOXA13 HOXA2 HOXA3 HOXA4 HOXA5 HOXA6 HOXA7 HOXA9 HOXB1 HOXB13 HOXB2 HOXB3 HOXB4 HOXB5 HOXB6 HOXB7 HOXB8 HOXB9 HOXC10 HOXC11 HOXC12 HOXC13 HOXC4 HOXC5 HOXC6 HOXC8 HOXC9 HOXD1 HOXD10 HOXD11 HOXD12 HOXD13 HOXD3 HOXD4 HOXD8 HOXD9 HSF1 HSF2 HSF4 HSF5 HSFX1 HSFX2 HSFY1 HSFY2 IKZF1 IKZF2 IKZF3 IKZF4 IKZF5 INSM1 INSM2 IRF1 IRF2 IRF3 IRF4 IRF5 IRF6 IRF7 IRF8 IRF9 IRX1 IRX2 IRX3 IRX4 IRX5 IRX6 ISL1 ISL2 ISX JAZF1 JDP2 JRK JRKL JUN JUNB JUND KAT7 KCMF1 KCNIP3 KDM2A KDM2B KDM5B KIN KLF1 KLF10 KLF11 KLF12 KLF13 KLF14 KLF15 KLF16 KLF17 KLF2 KLF3 KLF4 KLF5 KLF6 KLF7 KLF8 KLF9 KMT2A KMT2B L3MBTL1 L3MBTL3 L3MBTL4 LBX1 LBX2 LCOR LCORL LEF1 LEUTX LHX1 LHX2 LHX3 LHX4 LHX5 LHX6 LHX8 LHX9 LIN28A LIN28B LIN54 LMX1A LMX1B LTF LYL1 MAF MAFA MAFB MAFF MAFG MAFK MAX MAZ MBD1 MBD2 MBD3 MBD4 MBD6 MBNL2 MECOM MECP2 MEF2A MEF2B MEF2C MEF2D MEIS1 MEIS2 MEIS3 MEOX1 MEOX2 MESP1 MESP2 MGA MITF MIXL1 MKX MLX MLXIP MLXIPL MNT MNX1 MSANTD1 MSANTD3 MSANTD4 MSC MSGN1 MSX1 MSX2 MTERF1 MTERF2 MTERF3 MTERF4 MTF1 MTF2 MXD1 MXD3 MXD4 MXI1 MYB MYBL1 MYBL2 MYC MYCL MYCN MYF5 MYF6 MYNN MYOD1 MYOG MYPOP MYRF MYRFL MYSM1 MYT1 MYT1L MZF1 NACC2 NAIF1 NANOG NANOGNB NANOGP8 NCOA1 NCOA2 NCOA3 NEUROD1 NEUROD2 NEUROD4 NEUROD6 NEUROG1 NEUROG2 NEUROG3 NFAT5 NFATC1 NFATC2 NFATC3 NFATC4 NFE2 NFE2L1 NFE2L2 NFE2L3 NFIA NFIB NFIC NFIL3 NFIX NFKB1 NFKB2 NFX1 NFXL1 NFYA NFYB NFYC NHLH1 NHLH2 NKRF NKX1-1 NKX1-2 NKX2-1 NKX2-2 NKX2-3 NKX2-4 NKX2-5 NKX2-6 NKX2-8 NKX3-1 NKX3-2 NKX6-1 NKX6-2 NKX6-3 NME2 NOBOX NOTO NPAS1 NPAS2 NPAS3 NPAS4 NR0B1 NR1D1 NR1D2 NR1H2 NR1H3 NR1H4 NR1I2 NR1I3 NR2C1 NR2C2 NR2E1 NR2E3 NR2F1 NR2F2 NR2F6 NR3C1 NR3C2 NR4A1 NR4A2 NR4A3 NR5A1 NR5A2 NR6A1 NRF1 NRL OLIG1 OLIG2 OLIG3 ONECUT1 ONECUT2 ONECUT3 OSR1 OSR2 OTP OTX1 OTX2 OVOL1 OVOL2 OVOL3 PA2G4 PATZ1 PAX1 PAX2 PAX3 PAX4 PAX5 PAX6 PAX7 PAX8 PAX9 PBX1 PBX2 PBX3 PBX4 PCGF2 PCGF6 PDX1 PEG3 PGR PHF1 PHF20 PHF21A PHOX2A PHOX2B PIN1 PITX1 PITX2 PITX3 PKNOX1 PKNOX2 PLAG1 PLAGL1 PLAGL2 PLSCR1 POGK POU1F1 POU2AF1 POU2F1 POU2F2 POU2F3 POU3F1 POU3F2 POU3F3 POU3F4 POU4F1 POU4F2 POU4F3 POU5F1 POU5F1B POU5F2 POU6F1 POU6F2 PPARA PPARD PPARG PRDM1 PRDM10 PRDM12 PRDM13 PRDM14 PRDM15 PRDM16 PRDM2 PRDM4 PRDM5 PRDM6 PRDM8 PRDM9 PREB PRMT3 PROP1 PROX1 PROX2 PRR12 PRRX1 PRRX2 PTF1A PURA PURB PURG RAG1 RARA RARB RARG RAX RAX2 RBAK RBCK1 RBPJ RBPJL RBSN REL RELA RELB REPIN1 REST REXO4 RFX1 RFX2 RFX3 RFX4 RFX5 RFX6 RFX7 RFX8 RHOXF1 RHOXF2 RHOXF2B RLF RORA RORB RORC RREB1 RUNX1 RUNX2 RUNX3 RXRA RXRB RXRG SAFB SAFB2 SALL1 SALL2 SALL3 SALL4 SATB1 SATB2 SCAND3 SCMH1 SCML4 SCRT1 SCRT2 SCX SEBOX SETBP1 SETDB1 SETDB2 SGSM2 SHOX SHOX2 SIM1 SIM2 SIX1 SIX2 SIX3 SIX4 SIX5 SIX6 SKI SKIL SKOR1 SKOR2 SLC2A4RG SMAD1 SMAD3 SMAD4 SMAD5 SMAD9 SMYD3 SNAI1 SNAI2 SNAI3 SNAPC2 SNAPC4 SNAPC5 SOHLH1 SOHLH2 SON SOX1 SOX10 SOX11 SOX12 SOX13 SOX14 SOX15 SOX17 SOX18 SOX2 SOX21 SOX3 SOX30 SOX4 SOX5 SOX6 SOX7 SOX8 SOX9 SP1 SP100 SP110 SP140 SP140L SP2 SP3 SP4 SP5 SP6 SP7 SP8 SP9 SPDEF SPEN SPI1 SPIB SPIC SPZ1 SRCAP SREBF1 SREBF2 SRF SRY ST18 STAT1 STAT2 STAT3 STAT4 STAT5A STAT5B STAT6 TAL1 TAL2 TBP TBPL1 TBPL2 TBR1 TBX1 TBX10 TBX15 TBX18 TBX19 TBX2 TBX20 TBX21 TBX22 TBX3 TBX4 TBX5 TBX6 TBXT TCF12 TCF15 TCF20 TCF21 TCF23 TCF24 TCF3 TCF4 TCF7 TCF7L1 TCF7L2 TCFL5 TEAD1 TEAD2 TEAD3 TEAD4 TEF TERB1 TERF1 TERF2 TET1 TET2 TET3 TFAP2A TFAP2B TFAP2C TFAP2D TFAP2E TFAP4 TFCP2 TFCP2L1 TFDP1 TFDP2 TFDP3 TFE3 TFEB TFEC TGIF1 TGIF2 TGIF2LX TGIF2LY THAP1 THAP10 THAP11 THAP12 THAP2 THAP3 THAP4 THAP5 THAP6 THAP7 THAP8 THAP9 THRA THRB THYN1 TIGD1 TIGD2 TIGD3 TIGD4 TIGD5 TIGD6 TIGD7 TLX1 TLX2 TLX3 TMF1 TOPORS TP53 TP63 TP73 TPRX1 TRAFD1 TRERF1 TRPS1 TSC22D1 TSHZ1 TSHZ2 TSHZ3 TTF1 TWIST1 TWIST2 UBP1 UNCX USF1 USF2 USF3 VAX1 VAX2 VDR VENTX VEZF1 VSX1 VSX2 WIZ WT1 XBP1 XPA YBX1 YBX2 YBX3 YY1 YY2 ZBED1 ZBED11 ZBED2 ZBED3 ZBED4 ZBED5 ZBED6 ZBTB1 ZBTB10 ZBTB11 ZBTB12 ZBTB14 ZBTB16 ZBTB17 ZBTB18 ZBTB2 ZBTB20 ZBTB21 ZBTB22 ZBTB24 ZBTB25 ZBTB26 ZBTB3 ZBTB32 ZBTB33 ZBTB34 ZBTB35 ZBTB37 ZBTB38 ZBTB39 ZBTB4 ZBTB40 ZBTB41 ZBTB42 ZBTB43 ZBTB44 ZBTB45 ZBTB46 ZBTB47 ZBTB48 ZBTB49 ZBTB5 ZBTB6 ZBTB7A ZBTB7B ZBTB7C ZBTB8A ZBTB8B ZBTB9 ZC3H8 ZEB1 ZEB2 ZFAT ZFHX2 ZFHX3 ZFHX4 ZFP1 ZFP14 ZFP2 ZFP28 ZFP3 ZFP30 ZFP37 ZFP41 ZFP42 ZFP57 ZFP62 ZFP64 ZFP69 ZFP69B ZFP82 ZFP90 ZFP91 ZFP92 ZFPM1 ZFPM2 ZFTA ZFX ZFY ZGLP1 ZGPAT ZHX1 ZHX2 ZHX3 ZIC1 ZIC2 ZIC3 ZIC4 ZIC5 ZIK1 ZIM2 ZIM3 ZKSCAN1 ZKSCAN2 ZKSCAN3 ZKSCAN4 ZKSCAN5 ZKSCAN7 ZKSCAN8 ZMAT1 ZMAT4 ZNF10 ZNF100 ZNF101 ZNF107 ZNF112 ZNF114 ZNF117 ZNF12 ZNF121 ZNF124 ZNF132 ZNF133 ZNF134 ZNF135 ZNF136 ZNF138 ZNF14 ZNF140 ZNF141 ZNF142 ZNF143 ZNF146 ZNF148 ZNF154 ZNF155 ZNF157 ZNF16 ZNF160 ZNF165 ZNF169 ZNF17 ZNF174 ZNF175 ZNF177 ZNF18 ZNF180 ZNF181 ZNF182 ZNF184 ZNF189 ZNF19 ZNF195 ZNF197 ZNF2 ZNF20 ZNF200 ZNF202 ZNF205 ZNF207 ZNF208 ZNF211 ZNF212 ZNF213 ZNF214 ZNF215 ZNF217 ZNF219 ZNF22 ZNF221 ZNF222 ZNF223 ZNF224 ZNF225 ZNF226 ZNF227 ZNF229 ZNF23 ZNF230 ZNF232 ZNF233 ZNF234 ZNF235 ZNF236 ZNF239 ZNF24 ZNF248 ZNF25 ZNF250 ZNF251 ZNF253 ZNF254 ZNF256 ZNF257 ZNF26 ZNF260 ZNF263 ZNF264 ZNF266 ZNF267 ZNF268 ZNF273 ZNF274 ZNF275 ZNF276 ZNF277 ZNF28 ZNF280A ZNF280B ZNF280C ZNF280D ZNF281 ZNF282 ZNF283 ZNF284 ZNF285 ZNF286A ZNF287 ZNF292 ZNF296 ZNF3 ZNF30 ZNF300 ZNF302 ZNF304 ZNF311 ZNF316 ZNF317 ZNF318 ZNF319 ZNF32 ZNF320 ZNF322 ZNF324 ZNF324B ZNF326 ZNF329 ZNF331 ZNF333 ZNF334 ZNF335 ZNF337 ZNF33A ZNF33B ZNF34 ZNF341 ZNF343 ZNF345 ZNF346 ZNF347 ZNF35 ZNF350 ZNF354A ZNF354B ZNF354C ZNF358 ZNF362 ZNF365 ZNF366 ZNF367 ZNF37A ZNF382 ZNF383 ZNF384 ZNF385A ZNF385B ZNF385C ZNF385D ZNF391 ZNF394 ZNF395 ZNF396 ZNF397 ZNF398 ZNF404 ZNF407 ZNF408 ZNF41 ZNF410 ZNF414 ZNF415 ZNF416 ZNF417 ZNF418 ZNF419 ZNF420 ZNF423 ZNF425 ZNF426 ZNF428 ZNF429 ZNF43 ZNF430 ZNF431 ZNF432 ZNF433 ZNF436 ZNF438 ZNF439 ZNF44 ZNF440 ZNF441 ZNF442 ZNF443 ZNF444 ZNF445 ZNF446 ZNF449 ZNF45 ZNF451 ZNF454 ZNF460 ZNF461 ZNF462 ZNF467 ZNF468 ZNF469 ZNF470 ZNF471 ZNF473 ZNF474 ZNF479 ZNF48 ZNF480 ZNF483 ZNF484 ZNF485 ZNF486 ZNF487 ZNF488 ZNF490 ZNF491 ZNF492 ZNF493 ZNF496 ZNF497 ZNF500 ZNF501 ZNF502 ZNF503 ZNF506 ZNF507 ZNF510 ZNF511 ZNF512 ZNF512B ZNF513 ZNF514 ZNF516 ZNF517 ZNF518A ZNF518B ZNF519 ZNF521 ZNF524 ZNF525 ZNF526 ZNF527 ZNF528 ZNF529 ZNF530 ZNF532 ZNF534 ZNF536 ZNF540 ZNF541 ZNF543 ZNF544 ZNF546 ZNF547 ZNF548 ZNF549 ZNF550 ZNF551 ZNF552 ZNF554 ZNF555 ZNF556 ZNF557 ZNF558 ZNF559 ZNF560 ZNF561 ZNF562 ZNF563 ZNF564 ZNF565 ZNF566 ZNF567 ZNF568 ZNF569 ZNF57 ZNF570 ZNF571 ZNF572 ZNF573 ZNF574 ZNF575 ZNF576 ZNF577 ZNF578 ZNF579 ZNF580 ZNF581 ZNF582 ZNF583 ZNF584 ZNF585A ZNF585B ZNF586 ZNF587 ZNF587B ZNF589 ZNF592 ZNF594 ZNF595 ZNF596 ZNF597 ZNF598 ZNF599 ZNF600 ZNF605 ZNF606 ZNF607 ZNF608 ZNF609 ZNF610 ZNF611 ZNF613 ZNF614 ZNF615 ZNF616 ZNF618 ZNF619 ZNF620 ZNF621 ZNF623 ZNF624 ZNF625 ZNF626 ZNF627 ZNF628 ZNF629 ZNF630 ZNF639 ZNF641 ZNF644 ZNF646 ZNF648 ZNF649 ZNF652 ZNF653 ZNF654 ZNF655 ZNF658 ZNF66 ZNF660 ZNF662 ZNF664 ZNF665 ZNF667 ZNF668 ZNF669 ZNF670 ZNF671 ZNF672 ZNF674 ZNF675 ZNF676 ZNF677 ZNF678 ZNF679 ZNF680 ZNF681 ZNF682 ZNF683 ZNF684 ZNF687 ZNF688 ZNF689 ZNF69 ZNF691 ZNF692 ZNF695 ZNF696 ZNF697 ZNF699 ZNF7 ZNF70 ZNF700 ZNF701 ZNF703 ZNF704 ZNF705A ZNF705B ZNF705D ZNF705G ZNF706 ZNF707 ZNF708 ZNF709 ZNF71 ZNF710 ZNF711 ZNF713 ZNF714 ZNF716 ZNF717 ZNF718 ZNF721 ZNF724 ZNF726 ZNF727 ZNF728 ZNF729 ZNF730 ZNF732 ZNF735 ZNF736 ZNF737 ZNF74 ZNF740 ZNF746 ZNF747 ZNF749 ZNF750 ZNF75A ZNF75D ZNF76 ZNF761 ZNF763 ZNF764 ZNF765 ZNF766 ZNF768 ZNF77 ZNF770 ZNF771 ZNF772 ZNF773 ZNF774 ZNF775 ZNF776 ZNF777 ZNF778 ZNF780A ZNF780B ZNF782 ZNF783 ZNF784 ZNF785 ZNF786 ZNF787 ZNF789 ZNF79 ZNF790 ZNF791 ZNF792 ZNF793 ZNF799 ZNF8 ZNF80 ZNF800 ZNF804A ZNF804B ZNF805 ZNF808 ZNF81 ZNF813 ZNF814 ZNF816 ZNF821 ZNF823 ZNF827 ZNF829 ZNF83 ZNF830 ZNF831 ZNF835 ZNF836 ZNF837 ZNF84 ZNF841 ZNF843 ZNF844 ZNF845 ZNF846 ZNF85 ZNF850 ZNF852 ZNF853 ZNF860 ZNF865 ZNF875 ZNF878 ZNF879 ZNF880 ZNF883 ZNF888 ZNF891 ZNF90 ZNF91 ZNF92 ZNF93 ZNF98 ZNF99 ZSCAN1 ZSCAN10 ZSCAN12 ZSCAN16 ZSCAN18 ZSCAN2 ZSCAN20 ZSCAN21 ZSCAN22 ZSCAN23 ZSCAN25 ZSCAN26 ZSCAN29 ZSCAN30 ZSCAN31 ZSCAN32 ZSCAN4 ZSCAN5A ZSCAN5B ZSCAN5C ZSCAN9 ZUP1 ZXDA ZXDB ZXDC ZZZ3
